Paper: PMC8122903
Gene lists read by software from the paper's tables and supplementary files (Rummagene). Names were converted to human gene symbols, whatever the organism studied; row order is not kept.

Column: molecules-26-02458.nxml--Gene
Caption: transcribed using High Capacity Reverse Transcription Kit (ThermoFisher). cDNA was mixed with primer pairs (**Table 3**)  Oligonucleotides used for real-time PCREF2EGFTGFβ1VEGF-AIL1βIL6IL8IL10TNFα
Genes (5): EEF2, EGF, IL6, IL10, CXCL8
